Paper: PMC11587037
Gene lists read by software from the paper's tables and supplementary files (Rummagene). Names were converted to human gene symbols, whatever the organism studied; row order is not kept.

Column: hematolrep-16-00066.nxml-Table_4-Splicing_Factor; hematolrep-16-00066.nxml-Table_1-Splicing_Factor
Genes (5): HNRNPH1, SF3B1, SRSF2, U2AF1, ZRSR2
